Paper: PMC9729304 (part 23 of 25)
Gene lists read by software from the paper's tables and supplementary files (Rummagene). Names were converted to human gene symbols, whatever the organism studied; row order is not kept.

Column: 41467_2022_35043_MOESM8_ESM.xlsx-ACI_TGFBRi_cluster4-gene
Caption: cell expressing G2/M cell cycle phase markers (G2/Mhigh) or progenitor-like cells expressing alveolar markers (Elf**5**)  Supplementary Dataset 5
Genes (1134): ABHD14B, ACAA2, ACACB, ACLY, ACP3, ACP5, ACP6, ACRBP, ACSL1, ACSL4, ACSM3, ACTA1, ACTA2, ACTB, ACTG2, ACTN1, ACTN4, ACTR3, ADAMTS1, ADAMTS2, ADAMTS4, ADAMTS5, ADAMTS9, ADAMTSL4, ADD1, ADD3, ADGRA3, ADGRG1, ADGRL2, ADSS2, AFAP1, AFDN, AGPAT4, AHNAK, AHR, AKAP12, AKAP9, AKR1B1, AKT3, ALCAM, ALDH2, ALDOA, ALDOC, ALPL, AMOTL1, AMOTL2, ANGPTL4, ANKRD13C, ANKRD50, ANTXR1, ANXA1, ANXA4, ANXA5, ANXA6, AOC3, APH1B, APOE, APP, AQP5, AR, ARF3, ARFGAP3, ARG1, ARG2, ARHGAP20, ARHGAP21, ARHGAP5, ARHGAP8, ARHGEF25, ARHGEF5, ARID5A, ARL13B, ARPC1A, ARPC1B, ARRDC4, ATP1A2, ATP1B1, ATP1B3, ATP2B1, ATP2B4, ATP5MC2, ATP6V1B1, ATP6V1B2, ATRNL1, AUTS2, AXL, AZIN1, B4GALT5, BACE2, BAIAP2L1, BASP1, BAZ1A, BCHE, BCKDHA, BCL10, BCL7C, BHLHE40, BIRC2, BIRC3, BLOC1S6, BLTP3B, BMP7, BNIP2, BOK, BPGM, BRD1, BRMS1, BSPRY, BST2, BTN1A1, C1R, CABCOCO1, CACNA2D1, CADPS2, CALD1, CALM1, CALM2, CALML3, CALU, CAMK2N1, CAP1, CAPG, CAPZB, CARHSP1, CAST, CAV1, CAV2, CAVIN1, CAVIN2, CAVIN3, CBLC, CCDC107, CCDC136, CCDC88A, CCDC88C, CCN1, CCN2, CCND1, CCND2, CCSER1, CCT7, CD14, CD164, CD164L2, CD24, CD320, CD44, CD59, CD63, CD82, CD9, CD99, CDC42, CDC42EP3, CDC50B, CDH13, CDK14, CDKN1A, CDKN1B, CDO1, CEBPB, CEBPD, CEMIP2, CEP164, CFI, CFL1, CFL2, CGN, CGNL1, CHD2, CHI3L1, CHST1, CHURC1, CIRBP, CISH, CITED1, CKB, CLCA1, CLCN3, CLDN3, CLDN4, CLDN7, CLDN8, CLDND1, CLSTN1, CLTA, CLTB, CLU, CMSS1, CMTM7, CMTM8, CNN1, CNOT1, CNPY2, COL12A1, COL16A1, COL17A1, COL18A1, COL4A1, COL4A2, COL4A5, COL5A2, COL6A1, COL6A2, COL7A1, COMT, COTL1, COX5A, COX6A1, COX8A, CPM, CPNE8, CRABP2, CRB3, CREB3L4, CRIM1, CRIP2, CSF1, CSN1S1, CSN3, CSRP1, CST6, CTIF, CTNNA1, CTNNAL1, CTSA, CTSB, CTSC, CX3CL1, CXCL1, CXCL10, CXCL14, CXCL16, CXCL2, CXXC5, CYB561, CYBA, DAB2, DACT3, DAD1, DAG1, DAPK1, DBI, DBN1, DCDC2, DCLK1, DDAH2, DDIT4, DDOST, DDT, DDX17, DDX3X, DEK, DENND2B, DESI2, DGCR6, DHRS4, DHRS7, DIP2C, DKK3, DLL1, DMD, DNAJB1, DNAJB4, DNAJC10, DNAJC8, DNPH1, DPEP1, DPYSL3, DSG2, DSP, DST, DSTN, DUOX1, DUSP14, DUSP3, DUSP6, DUSP7, DUSP8, DYNLL1, DZIP1L, ECHDC1, ECI1, EDF1, EEF1A1, EEF1B2, EEF1D, EEF1G, EEF2, EFEMP2, EFHD2, EFNB1, EFR3A, EGR1, EGR2, EHD2, EHD4, EHF, EID1, EIF2S3, EIF3F, EIF3G, EIF3H, EIF3K, EIF3M, EIF4B, EIF4E3, EIF4G2, EIF4G3, ELF3, ELF5, EMP1, ENC1, ENPP3, EPB41L2, EPCAM, EPHX1, EPS15, ERBB3, ERBIN, ERP29, ESRP1, ETHE1, ETS2, ETV5, EVA1B, EVA1C, EVPL, EZR, F11R, F3, FABP5, FAM184A, FAM20C, FAM32A, FAR1, FASN, FAT1, FAU, FBLIM1, FBN1, FBN2, FBXL22, FBXO11, FBXO32, FDPS, FERMT1, FERMT2, FEZ1, FGF1, FGFR1, FGFRL1, FHL3, FHOD3, FILIP1L, FKBP9, FLNA, FLNC, FLT1, FMOD, FNDC1, FNDC5, FOS, FOSB, FOSL1, FOXN3, FOXO1, FRK, FRMD4B, FRMD6, FRMD8, FSTL1, FSTL3, FTH1, FUCA1, FURIN, FUT8, FXYD3, FXYD5, FZD1, GADD45A, GADD45B, GADD45G, GALNT18, GALNT2, GALNT7, GAPDH, GARIN4, GAS1, GAS6, GAS7, GASK1B, GATD3, GDF15, GEM, GFUS, GGH, GGTA1, GHR, GJA1, GKAP1, GLS2, GLUL, GM2A, GNAI2, GNB2, GNG13, GOLGB1, GOLIM4, GOLM2, GP2, GPC4, GPM6B, GPR155, GPRC5B, GPX2, GPX8, GSN, GSTA4, GSTP1, GTF2F2, H1-4, H4C2, HACD1, HAS2, HBEGF, HDGFL3, HEPACAM2, HID1, HIF1A, HINT2, HMGCR, HMGCS2, HMOX1, HOMER2, HOOK1, HOPX, HS6ST1, HSDL2, HSP90AA1, HSP90AB1, HSPA2, HSPA5, HSPA8, HSPB1, HSPB6, HSPB8, ICA1, ICAM1, ID2, ID4, IDH1, IFITM3, IGBP1, IGFBP2, IGFBP7, IL17B, IL33, IL4R, IL6, IL6R, ILK, IMPDH2, INHBB, INSIG1, IQGAP2, IRAG1, IRF1, IRS2, IRX4, ISG20, ITGA3, ITGA6, ITGA8, ITGB1, ITGB6, ITM2B, ITPRID1, IVNS1ABP, JADE1, JAG2, JAM2, JAM3, JDP2, JMJD1C, JUN, JUND, KANK1, KCNK1, KCNMA1, KCTD1, KCTD14, KCTD4, KIDINS220, KIF13A, KIF5B, KIT, KITLG, KLF10, KLF13, KLF4, KLF7, KLHL29, KLK8, KMT2E, KRAS, KRT14, KRT15, KRT17, KRT18, KRT23, KRT5, LALBA, LAMA5, LAMB1, LAMB3, LAMC1, LAMC2, LAPTM4A, LBP, LDHA, LEFTY1, LGALS1, LGALS7, LGALSL, LGMN, LGR4, LHFPL2, LHFPL6, LIMS2, LIX1L, LMNA, LMO1, LMO7, LMOD1, LPAR1, LPL, LPP, LRBA, LRIG3, LRP1, LRP6, LRRC8C, LRRC8D, LSR, LTBP2, LTBP3, LTBP4, LUZP1, MACF1, MAFB, MAFK, MAGI1, MAGI2, MAGI3, MAL2, MALT1, MAN2A1, MANF, MAP1B, MAP3K2, MAP3K20, MAP4, MAP7, MAP7D1, MAPK13, MAPKAPK2, MAT2A, MBNL2, MCAM, MDK, MDM2, ME1, MEDAG, MERTK, MFGE8, MGP, MGST1, MGST3, MIA, MICALL1, MICOS10, MID1, MIDEAS, MIEN1, MLPH, MME, MPRIP, MPST, MRFAP1, MRPL15, MRPL52, MRPS18A, MRPS33, MSMO1, MSN, MSRB1, MSRB3, MT-CO1, MT-CO2, MT-CO3, MT2A, MTCL1, MTCL2, MUC15, MXRA8, MYADM, MYB, MYC, MYD88, MYG1, MYH10, MYH11, MYL12A, MYL6, MYL9, MYLK, MYO5B, MYO5C, MYO6, MYOF, N4BP1, N4BP2L1, NACA, NASP, NAXD, NBL1, NCALD, NDRG1, NDRG2, NDUFB8, NDUFB9, NECTIN1, NECTIN4, NEDD4, NEDD4L, NEDD9, NET1, NEXN, NFAT5, NFE2L2, NFIL3, NFKB1, NFKBIA, NIBAN1, NIBAN3, NID1, NME3, NOCT, NOP53, NPC2, NPDC1, NPM1, NPTN, NR1I4, NRG1, NRG2, NRP1, NT5E, NUCB2, OAT, OCLN, OGFRL1, OGT, OLAH, OLFML2A, OSMR, OTOS, OVOL1, OXA1L, P2RX4, P3H3, P4HB, PABPC1, PALM2AKAP2, PANX1, PAQR5, PARD3B, PARD6G, PARK7, PARVA, PAWR, PBX3, PBXIP1, PCDH7, PCMTD1, PCP4, PDCD4, PDGFA, PDK4, PDLIM3, PDLIM4, PDLIM7, PDPN, PDZK1IP1, PEBP1, PEG3, PELO, PER3, PERP, PFDN1, PFKP, PFN1, PGAM1, PGF, PGK1, PGM5, PHACTR2, PHB1, PHLDA1, PHLDA3, PHLDB1, PIGX, PIK3R1, PKIB, PLA2G12A, PLAAT3, PLAC8, PLAT, PLEC, PLEKHA3, PLEKHA4, PLEKHF1, PLET1, PLIN2, PLK2, PLK3, PLOD1, PLOD2, PLPP1, PLPP2, PLSCR1, PMEPA1, PMP22, PMVK, PNISR, PNRC1, PODXL, POGLUT1, POPDC2, POR, POSTN, PPFIBP1, PPIA, PPIF, PPIL4, PPL, PPM1L, PPP1CA, PPP1CB, PPP1R12A, PPP1R12C, PPP1R14A, PPP1R14B, PPP1R18, PPP2R3A, PPP3R1, PRAG1, PRDX1, PRDX2, PRDX4, PRDX6, PREX2, PRKCA, PRLR, PRNP, PROCR, PRR27, PRR7, PRSS22, PRSS23, PSAP, PSMB9, PSME1, PTGDS, PTGES, PTGFRN, PTMS, PTN, PTPN11, PTPRT, PXDC1, PXN, QSOX1, RAB11FIP1, RAB17, RAB20, RAB21, RAB25, RAB27A, RAB32, RAB3D, RAB5IF, RAB6A, RABGEF1, RACK1, RAI14, RASEF, RASL10A, RASL11A, RASSF1, RASSF4, RASSF8, RB1, RBBP8, RBMX, RBP1, RBPMS, RCN3, RECQL, RELL1, REXO2, RFLNB, RGCC, RGS10, RHOC, RHOJ, RHOV, RHPN2, RIPK1, RNASET2, RND1, RND3, RNF144B, RNF19A, ROCK1, ROCK2, RPL10, RPL10A, RPL11, RPL12, RPL13, RPL13A, RPL14, RPL15, RPL17, RPL18, RPL18A, RPL19, RPL22L1, RPL23, RPL23A, RPL24, RPL26, RPL27, RPL27A, RPL28, RPL29, RPL3, RPL30, RPL31, RPL32, RPL34, RPL35, RPL36, RPL36A, RPL36AL, RPL37A, RPL39, RPL4, RPL41, RPL5, RPL6, RPL7, RPL9, RPLP0, RPLP1, RPS10, RPS11, RPS12, RPS15, RPS15A, RPS16, RPS17, RPS18, RPS2, RPS20, RPS21, RPS23, RPS24, RPS25, RPS27, RPS28, RPS29, RPS3, RPS3A, RPS4X, RPS5, RPS7, RPS8, RPSA, RRAS, RRBP1, RSRP1, RTN1, RTN4, RYBP, RYR3, S100A10, S100A11, S100A6, SAMD4A, SARAF, SAT1, SBSN, SCARA3, SCARB1, SCG5, SCHIP1, SCNN1B, SDC1, SDC3, SDF2, SEC11A, SEC11C, SEC62, SELENOM, SEMA3C, SEMA5A, SERPINE1, SERTAD1, SFN, SFR1, SFRP1, SH2D4A, SH3D19, SH3GLB1, SHANK2, SHROOM3, SIK1, SLC12A2, SLC14A1, SLC1A1, SLC20A1, SLC25A25, SLC25A4, SLC2A1, SLC30A4, SLC38A2, SLC39A6, SLC3A2, SLC41A1, SLC45A3, SLC50A1, SLC66A2, SLC6A14, SLC6A8, SLCO3A1, SLMAP, SMAGP, SMAP1, SMARCA1, SMARCA2, SMARCD2, SMCO4, SMIM22, SMOC2, SMOX, SMTN, SNAI2, SND1, SNORC, SOCS3, SOCS5, SORBS1, SORT1, SOSTDC1, SPARC, SPATS2L, SPECC1, SPEG, SPHK1, SPINT1, SPOP, SPRY1, SPTAN1, SPTBN2, SREBF1, SRPRA, SSBP3, SSPN, SSR2, SSR4, ST14, ST3GAL4, STAP2, STARD10, STC2, STK39, STRBP, STX16, STXBP3, SUSD6, SVIL, SYNM, SYNPO2, TACC1, TACSTD2, TAF10, TAGLN, TAGLN2, TALDO1, TANC1, TANK, TBC1D9, TBX3, TC2N, TCEA1, TCF7L2, TEAD1, TECR, TENM2, TES, TF, TFAP2C, TGFB1I1, TGFB3, TGFBR3, TGM2, THBS1, THRSP, TIMM13, TIMP1, TIMP2, TIMP3, TIMP4, TINAGL1, TIPARP, TJP2, TKT, TLL1, TLN1, TM4SF1, TMBIM6, TMCC3, TMED10, TMED3, TMED9, TMEM123, TMEM150C, TMEM179B, TMEM200C, TMEM254, TMEM41A, TMEM47, TMEM51, TMEM59, TMF1, TMOD3, TMPRSS2, TMSB10, TMSB4X, TNFAIP8, TNFRSF11A, TNFRSF12A, TNFRSF1A, TNFRSF21, TNFSF10, TNRC18, TNS1, TNS3, TOR2A, TP53I3, TP63, TPD52, TPM1, TPM2, TRAPPC6A, TRIL, TRIM2, TRIM29, TRIOBP, TRMT6, TRPS1, TSC22D1, TSHZ2, TSPAN1, TSPAN2, TSPAN3, TSPAN7, TTC28, TUBA1A, TUBB, TUBB6, TXNIP, TXNRD1, UBA52, UBE2H, UBLCP1, UCP2, UFM1, UGT1A1, ULK1, UNC5B, UPK1B, UQCRH, USP6NL, VAV3, VCAN, VCL, VDAC1, VDR, VEGFA, VEZF1, VIM, VPS37B, VSIR, VTCN1, VWA1, WDR1, WEE1, WFDC2, WIPF1, WLS, WNT10A, WNT11, WNT4, WNT5B, WNT6, WWTR1, XBP1, XDH, YBX3, YWHAE, YWHAQ, ZBTB38, ZBTB43, ZC3H7B, ZFAND2A, ZFC3H1, ZFP36L1, ZFP36L2, ZFP91, ZYX

Column: 41467_2022_35043_MOESM8_ESM.xlsx-ACI_TGFBRi_cluster5-gene
Caption: cell expressing G2/M cell cycle phase markers (G2/Mhigh) or progenitor-like cells expressing alveolar markers (Elf**5**)  Supplementary Dataset 5
Genes (1880): AADAT, ABCA1, ABHD14B, ABHD17B, ABHD17C, ABHD2, ABRACL, ACAA2, ACACB, ACADS, ACE2, ACER2, ACOT9, ACP3, ACP5, ACP6, ACRBP, ACSL1, ACSL4, ACSM3, ACTA1, ACTA2, ACTG1, ACTG2, ACTN1, ACTR3, ACVR1, ADAMTS1, ADAMTS2, ADAMTS3, ADAMTS4, ADAMTS9, ADD1, ADD3, ADGRA3, ADGRG1, ADGRL2, ADI1, ADPGK, ADRA1A, ADSL, ADSS2, AEBP1, AFDN, AGA, AGFG1, AGPAT4, AGRN, AGTRAP, AHNAK, AHSA1, AIG1, AIMP1, AKAP11, AKAP12, AKAP9, AKIRIN1, AKR1B1, AKR7A2, ALAD, ALCAM, ALDH2, ALDH7A1, ALDOA, ALDOC, ALKBH5, ALPL, AMD1, AMDHD2, ANGPTL4, ANK3, ANKH, ANKRD11, ANKRD13C, ANKRD50, ANO1, ANO3, ANPEP, ANXA11, ANXA4, ANXA5, ANXA6, AOC3, AP3S2, APH1A, APH1B, API5, APOE, APP, AQP5, AR, AREG, ARF6, ARFGEF3, ARFIP2, ARG1, ARG2, ARGLU1, ARHGAP12, ARHGAP20, ARHGAP21, ARHGAP26, ARHGAP35, ARHGAP42, ARHGAP8, ARHGAP9, ARHGEF25, ARHGEF5, ARID1A, ARID5A, ARL13B, ARL5B, ARPC1A, ARPC1B, ARPC5, ARPC5L, ARRDC4, ASAH1, ASAP1, ASAP2, ASXL1, ATAD2, ATF3, ATF4, ATF6, ATG101, ATP1A1, ATP1A2, ATP1B3, ATP2A2, ATP2B1, ATP2B4, ATP5F1E, ATP5MC1, ATP5MC3, ATP5ME, ATP5MG, ATP5PD, ATP6V0C, ATP6V1B1, ATP6V1B2, ATP6V1F, ATRN, AVPI1, AXL, AZIN1, B2M, B3GAT3, B3GNT2, B4GALT5, BACE2, BAIAP2L1, BATF, BAX, BAZ1A, BAZ1B, BAZ2B, BBX, BCAP29, BCHE, BCKDHA, BCKDHB, BCKDK, BCL10, BCL2L11, BCL7C, BCO2, BECN1, BEND5, BEX3, BGN, BHLHA15, BICDL2, BIRC2, BIRC3, BLOC1S1, BLTP3B, BLVRB, BMPR1B, BNIP3L, BNIPL, BOC, BPHL, BRD1, BRD3, BRK1, BRMS1, BSG, BSPRY, BST2, BTAF1, BTBD10, BTG2, BTN1A1, BTRC, BZW1, C1R, CABCOCO1, CACNA2D1, CACYBP, CADPS2, CALD1, CALM1, CALM2, CALM3, CALML3, CALR, CALU, CAMK2D, CAMK4, CAP1, CAPG, CAPN8, CAPZA2, CAPZB, CARHSP1, CAST, CAV1, CAVIN1, CAVIN2, CAVIN3, CBLC, CCDC107, CCDC125, CCDC47, CCDC50, CCDC88A, CCDC9, CCL2, CCN1, CCN2, CCND1, CCND2, CCNG1, CCNI, CCNL1, CCPG1, CCS, CCT7, CD14, CD164, CD164L2, CD200, CD24, CD302, CD320, CD47, CD59, CD63, CD81, CD82, CD99, CDC42EP3, CDC50B, CDCP1, CDH1, CDH13, CDH3, CDK17, CDK2AP1, CDK2AP2, CDK6, CDKN1A, CDKN1C, CDO1, CDR2, CDV3, CEACAM1, CEBPB, CEBPD, CECR2, CELSR2, CEMIP2, CENPB, CENPL, CENPV, CEP126, CEP350, CEP70, CFAP298, CFH, CFI, CFL1, CFL2, CGGBP1, CGN, CHAC1, CHD1, CHD3, CHD7, CHI3L1, CHIC2, CHKA, CHMP4C, CHTOP, CHURC1, CIAO2A, CIB1, CIB2, CIRBP, CISD1, CISD2, CISH, CITED1, CKB, CKS1B, CKS2, CLCA1, CLCN3, CLDN3, CLDN4, CLDN7, CLDN8, CLDND1, CLINT1, CLIP2, CLMN, CLSTN1, CLTC, CLU, CMTM5, CMTM6, CMTM7, CMTM8, CNKSR1, CNN1, CNOT4, CNPY2, COA3, COL12A1, COL14A1, COL16A1, COL17A1, COL18A1, COL2A1, COL4A1, COL4A2, COL4A4, COL5A2, COL6A1, COL6A2, COL7A1, COL9A1, COL9A2, COL9A3, COMT, COPB1, COPS4, COPS7A, COPS9, COPZ1, COQ10B, COTL1, COX17, COX5B, COX6A1, COX6C, COX8A, COXFA4, CP, CPAP, CPD, CPM, CPNE8, CPT1A, CRB3, CREB3L4, CREB5, CREBBP, CRELD1, CREM, CRIM1, CRIPT, CRISPLD2, CRYAB, CRYM, CSDE1, CSF3, CSNK1A1, CSRNP1, CSRP1, CST3, CST6, CSTB, CTDP1, CTDSPL, CTIF, CTNNAL1, CTNNBL1, CTNND2, CTSA, CTSC, CTSD, CTSE, CTSF, CTSL, CTTNBP2NL, CUL3, CX3CL1, CXCL1, CXCL12, CXCL14, CXCL2, CXXC5, CYB561, CYB5A, CYB5R1, CYCS, CYRIA, DAAM1, DAB2, DACT3, DAD1, DAP3, DAPK1, DBI, DBNL, DCLK1, DCTN3, DDAH2, DDHD1, DDI2, DDIT4, DDOST, DDT, DDX17, DDX39A, DDX39B, DDX41, DDX46, DDX5, DDX6, DEK, DENND2C, DEPTOR, DERA, DESI2, DEXI, DGKI, DHRS3, DHRS4, DHRS7, DHRSX, DIP2B, DIP2C, DIPK2A, DKK3, DLK2, DLL1, DMD, DNAJA1, DNAJA2, DNAJA4, DNAJB4, DNAJB9, DNAJC15, DNASE2, DNM2, DNPEP, DNPH1, DOCK5, DOT1L, DPEP1, DPH1, DPM2, DPP7, DPYSL3, DSC2, DSC3, DSG2, DSP, DST, DSTN, DUSP1, DUSP14, DUSP6, DUSP7, DUSP8, DYNLRB2, DYNLT3, DZIP1, ECHDC1, ECI1, EDNRA, EEF1G, EEF2K, EFEMP2, EFHD2, EFNA1, EFNB1, EFNB2, EFR3A, EGFL6, EGFR, EGR1, EGR2, EHBP1, EID1, EIF1, EIF2AK2, EIF2B2, EIF2B3, EIF2S2, EIF3D, EIF3G, EIF3H, EIF3M, EIF4A1, EIF4A2, EIF4E, EIF4G2, EIF4G3, ELF1, ELF3, ELF5, ELMO3, ELOB, ELOC, EML2, EMP1, EMP2, ENAH, ENC1, ENG, ENO1, ENPP5, ENSA, ENTPD1, EPB41L2, EPCAM, EPDR1, EPHA2, EPHB1, EPHX1, EPRS1, EPS15, EPS8, EPS8L1, ERAP1, ERBB3, ERBB4, ERBIN, ERG28, ERGIC2, ERLEC1, ERN1, ERP29, ERRFI1, ESCO1, ESR1, ESRP1, ETF1, ETFB, ETHE1, ETS1, ETS2, ETV1, ETV4, ETV5, EVA1B, EVA1C, EVL, EVPL, EXOSC5, EXPH5, EXT1, EZR, F3, FABP5, FADS1, FAM107B, FAM110A, FAM114A1, FAM13C, FAM184A, FAM20C, FAM241B, FAM32A, FAM3C, FAR1, FAT1, FBLIM1, FBLN2, FBN1, FBP2, FBXL22, FBXO11, FBXO30, FBXO32, FBXO6, FBXW4, FCGBP, FDFT1, FDPS, FDX2, FEM1B, FERMT1, FERMT2, FEZ1, FGD6, FGF1, FGFR1, FGFR2, FGFRL1, FGG, FHL3, FHOD3, FIBP, FJX1, FKBP4, FKBP5, FKBP8, FKBP9, FLNA, FLOT1, FLVCR2, FMOD, FNBP1L, FOS, FOSB, FOSL1, FOXN3, FOXO1, FRMD4B, FRMD6, FRYL, FST, FSTL1, FTH1, FUBP1, FUCA1, FUCA2, FURIN, FXYD5, FYN, FZD1, G0S2, GABRA1, GADD45A, GADD45B, GADD45G, GADD45GIP1, GALNT18, GALNT2, GALNT7, GAPDH, GARIN4, GAS1, GAS6, GASK1B, GATA3, GATD3, GCC2, GCDH, GCNT2, GDA, GDF15, GEM, GFUS, GGCX, GGH, GGNBP2, GGTA1, GHR, GKAP1, GLG1, GLRX5, GLS, GMNN, GNA13, GNAI2, GNAS, GNB2, GNG13, GNL3, GOLGA4, GOLGB1, GOLIM4, GOLM2, GOLPH3, GP2, GPATCH4, GPATCH8, GPC4, GPCPD1, GPM6B, GPNMB, GPR108, GPRC5B, GPSM2, GPSM3, GPX1, GPX8, GRB14, GRPEL2, GSN, GSTA4, GSTO1, GSTP1, GSTT2, H3-3A, H3-3B, H3-5, H4C2, HACD1, HACD2, HAS2, HBEGF, HBS1L, HDDC3, HDGFL3, HDLBP, HECA, HEPACAM2, HERPUD1, HES1, HEXA, HGF, HIBADH, HID1, HIF1A, HIGD2A, HINT2, HIPK3, HIVEP3, HK1, HMGB2, HMGCS1, HMGCS2, HMGN2, HMGN3, HMOX1, HNRNPA1, HNRNPA3, HNRNPF, HNRNPL, HNRNPU, HNRNPUL2, HOMER2, HOPX, HPN, HRAS, HS3ST1, HS3ST6, HS6ST1, HSP90AA1, HSP90AB1, HSP90B1, HSPA13, HSPA14, HSPA1B, HSPA2, HSPA4, HSPA8, HSPA9, HSPB1, HSPB8, HSPH1, HTATIP2, HTRA1, IAH1, ICA1, ICAM1, ID4, IDH1, IER5, IFI35, IFI44, IFITM1, IFITM3, IFNGR1, IFRD1, IFT20, IGF1R, IGF2R, IGFBP2, IGFBP4, IGFBP5, IGFBP7, IGSF3, IL17B, IL33, IL6R, ILK, IMP3, ING4, ING5, INHBB, INPP5F, INSIG1, INTS6, IPO5, IPPK, IQGAP2, IRAG1, IRF6, IRS2, IRX1, IRX3, IRX4, IRX5, ISG20, ITGA1, ITGA6, ITGA8, ITGAV, ITGB1, ITGB6, ITM2B, ITM2C, ITPKC, ITPR1, ITPR2, ITPR3, ITPRID1, ITPRID2, JAG2, JAM2, JAM3, JDP2, JMJD1C, JMY, JOSD2, JTB, JUN, JUNB, JUND, KANK1, KBTBD2, KCNQ5, KCTD14, KDELR3, KDM5B, KDM6B, KEAP1, KHDRBS3, KIDINS220, KIF13A, KIRREL1, KIT, KITLG, KLC3, KLF10, KLF13, KLF4, KLF5, KLF6, KLF7, KLHDC10, KLHL21, KLHL22, KLHL29, KMT2E, KPNA1, KPNB1, KRAS, KRCC1, KRT14, KRT15, KRT17, KRT18, KRT23, KRT5, KRT7, KTN1, LAD1, LAMA1, LAMB1, LAMB2, LAMB3, LAMC1, LAMC2, LAMP2, LAMTOR4, LAMTOR5, LBP, LCMT1, LCN2, LDHA, LDHB, LDLR, LEFTY1, LGALS7, LGALSL, LGMN, LGR4, LHFPL6, LIFR, LIMA1, LIMS2, LITAF, LIX1L, LMAN1, LMNA, LMO1, LMO4, LMO7, LMOD1, LONRF3, LPAR1, LPAR6, LPGAT1, LPIN2, LPL, LRBA, LRIG3, LRP1, LRP6, LRRC8C, LRRC8D, LRRFIP1, LSR, LTBP1, LTBP2, LTBP4, LUC7L3, LUZP1, LYPD3, LYSMD3, MACC1, MACF1, MACROH2A1, MAD2L2, MAFB, MAFF, MAGED2, MAGI1, MAGI2, MAGOH, MAL2, MALT1, MAN1A1, MAN1A2, MAN1C1, MAN2A1, MAN2B1, MAP1B, MAP1LC3A, MAP2, MAP3K2, MAP3K20, MAP4, MAP4K3, MAP7, MAP7D1, MAPK13, MAPK14, MAPK6, MAPKAPK2, MAPKAPK3, MAPRE1, MARK2, MARVELD3, MATN2, MCEE, MCF2L, MCM4, MCTP2, MDK, MDM2, ME1, MED13L, MEF2A, MEF2C, MERTK, MET, MFGE8, MFSD6, MGAT4B, MGLL, MGP, MGST1, MGST3, MIA, MICALL1, MICOS10, MIDEAS, MIEN1, MIER1, MINDY1, MINDY2, MKNK2, MLF1, MLLT10, MLLT3, MLLT6, MLPH, MME, MMP15, MMP2, MMP3, MOB4, MOCS2, MORF4L2, MPDZ, MPP7, MPPED2, MPRIP, MPST, MPV17L2, MPZL1, MPZL2, MRFAP1, MRPL15, MRPL32, MRPL34, MRPS12, MRPS14, MRPS18A, MRPS18B, MRPS23, MRPS24, MRPS25, MRPS33, MRPS6, MSMO1, MSN, MSRB1, MSRB2, MSRB3, MT-ATP6, MT-CO1, MT-CO2, MT-CO3, MT-CYB, MT-ND1, MT-ND2, MT-ND5, MT-ND6, MT1M, MT2A, MTCL1, MTHFD2, MTSS1, MUC15, MUSTN1, MVP, MXD4, MYB, MYC, MYD88, MYG1, MYH11, MYL12A, MYL6, MYL9, MYLK, MYO10, MYO5C, MYOF, N4BP1, NAB1, NABP1, NACA, NAMPT, NANS, NASP, NAV2, NAXD, NCALD, NCOA1, NCOA7, NDFIP2, NDRG1, NDRG2, NDUFA11, NDUFA5, NDUFB5, NDUFB8, NDUFB9, NDUFV3, NECAP2, NECTIN1, NECTIN4, NEDD4, NEDD4L, NEDD9, NEO1, NEXMIF, NEXN, NF1, NFE2L2, NFIB, NFIL3, NFKB1, NFKBIA, NFU1, NFYA, NFYB, NHSL1, NIBAN1, NID1, NINJ1, NIPSNAP2, NIPSNAP3B, NIT1, NKTR, NME3, NMI, NNAT, NOB1, NOCT, NOP53, NOTCH2, NPAS2, NPC2, NPDC1, NPTN, NR1I4, NR4A1, NR4A2, NRBP1, NRG1, NRG2, NRIP1, NRP1, NRP2, NSMCE4A, NSMF, NT5E, NTAN1, NTN1, NTRK3, NUCLEOLIN, NUDT2, NUMA1, OAT, ODC1, ODF2L, ODR4, OGFRL1, OGT, OLA1, OLAH, OLFML2A, OPTN, ORAI2, ORMDL2, OS9, OSMR, OTOS, OXA1L, OXCT1, P2RX4, P4HA1, P4HA2, PABPC1, PABPN1, PAFAH1B1, PAICS, PAK4, PALM2AKAP2, PANK2, PANX1, PAPSS1, PAQR5, PARD3B, PARD6G, PARK7, PARP14, PARVA, PATZ1, PAWR, PBX3, PBXIP1, PCDH18, PCDH7, PCDH9, PCDHGC3, PCK2, PCLO, PCNA, PCP4, PDCD10, PDCL3, PDE4B, PDE7A, PDGFA, PDGFC, PDHA1, PDIA3, PDIA5, PDK4, PDLIM3, PDLIM7, PDP2, PDPN, PDZD2, PDZD8, PEBP1, PELI1, PELI2, PELO, PERP, PEX11A, PFDN4, PFDN5, PFKFB3, PFKL, PFKP, PFN1, PGAM1, PGF, PGPEP1, PGR, PGRMC2, PHACTR2, PHAX, PHB1, PHGDH, PHLDA1, PHLDA3, PI4K2B, PICALM, PIGS, PIGT, PIGX, PIK3IP1, PIK3R1, PJA1, PKN1, PKP4, PLA2G12A, PLA2R1, PLAAT3, PLAC8, PLAT, PLCB4, PLCE1, PLCL2, PLEKHA4, PLEKHB1, PLEKHF1, PLEKHH3, PLET1, PLIN2, PLK2, PLK3, PLOD1, PLPP1, PLPP2, PLPP3, PLS3, PLSCR1, PLTP, PLXDC2, PLXNB2, PMEPA1, PMP22, PMVK, PNISR, PNP, PNRC1, PODXL, POF1B, POFUT2, POGLUT1, POLG2, POLR1F, POLR1G, POM121, PON2, POPDC2, POR, POSTN, POU3F3, PPARD, PPFIA1, PPFIBP1, PPIA, PPIC, PPIF, PPIL4, PPL, PPM1L, PPP1CA, PPP1CB, PPP1R10, PPP1R12A, PPP1R12C, PPP1R14A, PPP1R14B, PPP1R2, PPP2CB, PPP2R3A, PPP3CA, PPP4R3A, PRAG1, PRDX1, PRDX2, PRDX3, PRDX4, PRDX6, PRELID1, PRELP, PRKAB1, PRKAR1A, PRKAR2B, PRKCA, PRKCI, PRKRIP1, PRKX, PRLR, PRNP, PROCR, PRP4K, PRR27, PRR7, PRSS22, PRSS23, PRXL2B, PSAP, PSAT1, PSD3, PSMA4, PSMA6, PSMB10, PSMB9, PSMD4, PSME1, PSME2, PSME4, PTBP1, PTEN, PTGDS, PTGES, PTGES3, PTGES3L, PTK2B, PTMS, PTN, PTP4A1, PTPN2, PTPRD, PTPRE, PTPRF, PTPRZ1, PTX3, PUM1, PURA, PURB, PVR, PWWP2A, PWWP2B, PXDC1, PXN, QSOX1, RAB11B, RAB15, RAB17, RAB18, RAB1A, RAB20, RAB21, RAB22A, RAB25, RAB27A, RAB32, RAB3D, RAB5IF, RAB6A, RAB8B, RABGEF1, RACK1, RAD50, RAI14, RALBP1, RAN, RAP1A, RAP1B, RAP2C, RARRES1, RASA1, RASAL2, RASD1, RASD2, RASEF, RASL10A, RASL11A, RASSF1, RASSF4, RASSF6, RASSF8, RBBP8, RBM19, RBM26, RBM3, RBM42, RBM6, RBMX, RBP1, RBPMS, RCAN1, RCN1, RCN3, REL, RELN, RER1, REXO2, REXO4, RFLNB, RGL3, RGS2, RGS4, RHEB, RHOB, RHOC, RHOJ, RHOQ, RIPK1, RNASEH2A, RNASET2, RND1, RND3, RNF10, RNF144B, RNF150, RNF19A, RNF19B, RNF213, RNPEP, ROBO2, ROCK1, ROCK2, ROGDI, ROR2, RPL12, RPL18, RPL23, RPL24, RPL41, RPL5, RPLP0, RPLP1, RPP21, RPRM, RPS19BP1, RPS5, RRAGA, RRAS, RSBN1, RSPH9, RSRC2, RSRP1, RTN1, RTN4, RYBP, S100A10, S100A11, S100A6, S100B, SACK1F, SACK1H, SAE1, SAMD4A, SARNP, SASH1, SAT1, SAV1, SBSN, SCAP, SCARA3, SCARA5, SCARB1, SCARB2, SCD5, SCG5, SCNN1A, SCP2, SDC1, SDC2, SDC3, SDF2, SDF4, SDHAF1, SEC11A, SEC63, SECISBP2, SECISBP2L, SEMA3C, SEMA5A, SEMA6D, SERINC2, SERINC5, SERPINB5, SERPINB9, SERPINE1, SERPINE2, SERTAD1, SERTAD2, SERTAD4, SESN2, SESN3, SF1, SF3A1, SF3B1, SFR1, SFRP1, SFRP2, SFXN3, SGK1, SH2D4A, SH3D19, SH3GLB1, SH3GLB2, SH3YL1, SHISA8, SHROOM3, SHTN1, SIAH2, SIK1, SINHCAF, SIRT5, SKIC8, SKIL, SLC14A1, SLC16A1, SLC1A5, SLC20A1, SLC25A25, SLC25A39, SLC25A4, SLC25A5, SLC2A1, SLC2A4, SLC30A4, SLC39A14, SLC39A6, SLC3A2, SLC41A1, SLC43A2, SLC44A1, SLC66A2, SLC68A1, SLC6A14, SLC6A6, SLC6A8, SLC7A1, SLC7A11, SLC7A3, SLC7A5, SLIT3, SLMAP, SMAD1, SMAD7, SMAGP, SMAP1, SMARCA1, SMARCA2, SMARCA4, SMARCA5, SMARCC2, SMARCD2, SMC6, SMIM14, SMIM22, SMIM3, SMIM31, SMIM8, SMS, SMTN, SNAI2, SND1, SNORC, SNRNP70, SNX18, SNX2, SOBP, SOCS1, SOCS5, SOD2, SORBS1, SORBS2, SORT1, SOSTDC1, SOX10, SP3, SPAG9, SPARC, SPCS2, SPDEF, SPECC1, SPEF2, SPEG, SPHK1, SPIN1, SPINT1, SPINT2, SPRED1, SPRY1, SPTBN2, SPTLC2, SRC, SREBF1, SRGN, SRPRA, SRPX, SRSF3, SSBP3, SSPN, ST14, ST3GAL1, ST3GAL4, ST6GAL1, ST6GALNAC2, STAP2, STARD10, STARD3, STAT3, STC1, STC2, STEAP4, STK16, STK40, STON2, STRAP, STRBP, STRN3, STUB1, STX16, SUB1, SUCO, SULF2, SUSD6, SVIL, SYF2, SYNCRIP, SYNM, SYNPO2, SYTL2, TAB2, TACC1, TACSTD2, TAF10, TAF4B, TAFA5, TAGLN, TANC1, TANK, TAOK3, TAPBP, TARS1, TAS1R2, TAX1BP1, TBC1D1, TBX3, TCEAL9, TCF7L2, TEAD2, TECPR1, TECR, TENM2, TES, TF, TFAP2B, TFAP2C, TGFB1, TGFB1I1, TGFB3, TGFBR3, TGIF1, TGM2, TGOLN2, THBS1, THRB, THRSP, TIAM1, TIMM10B, TIMM13, TIMM17A, TIMP1, TIMP2, TIMP3, TIMP4, TINAGL1, TIPARP, TJP2, TKT, TLCD4, TLE2, TLE3, TLE4, TLL1, TLN1, TLN2, TM4SF1, TM9SF2, TM9SF3, TMBIM4, TMC4, TMCC3, TMED10, TMED3, TMED4, TMED5, TMED9, TMEM14A, TMEM150C, TMEM176A, TMEM179B, TMEM200C, TMEM205, TMEM38B, TMEM42, TMEM47, TMEM59, TMEM63A, TMEM63B, TMEM87A, TMEM98, TMOD3, TMSB10, TMSB4X, TNFAIP3, TNFRSF11A, TNFRSF11B, TNFRSF12A, TNFRSF19, TNFRSF1A, TNFRSF21, TNFSF10, TNIK, TNRC18, TNRC6A, TNRC6B, TNS1, TNS3, TOB1, TOMM20, TOP1, TOR1AIP1, TOR2A, TP53I3, TP63, TPBG, TPD52, TPD52L1, TPM1, TPM2, TPM3, TRABD, TRAK2, TRAPPC10, TRAPPC6A, TRERF1, TRIB1, TRIB3, TRIL, TRIM2, TRIM29, TRIM3, TRIOBP, TRIT1, TRMT6, TRPM3, TRPM4, TRPS1, TSC22D2, TSC22D3, TSG101, TSHZ2, TSLIG1, TSLIG3C, TSPAN1, TSPAN12, TSPAN2, TSPAN3, TSPO, TSPYL1, TSPYL2, TTC14, TTC28, TTC3, TUBA1A, TUBA1B, TUBB, TUBB2A, TUBB4B, TUBB6, TUSC3, TUT4, TWF1, TXNDC15, TXNDC17, TXNIP, TXNRD1, U2AF1, UAP1, UBASH3B, UBC, UBE2D3, UBE2E3, UBE2H, UBE2K, UBE2Q2, UBE2S, UBN2, UBR5, UCP2, UFM1, UGDH, UGT1A1, ULK1, UNC119B, UNC5B, UPF3B, UPK1B, UQCC3, UQCRQ, USP3, USP37, USP38, USP54, UTRN, VAPA, VAPB, VAT1, VAV3, VCAN, VCL, VDAC1, VDR, VEGFA, VILL, VIM, VMP1, VPS13A, VPS13C, VPS28, VPS37B, VRK3, VSIR, VTCN1, VWA1, WASHC4, WDR1, WDR26, WDR43, WFDC2, WIPF1, WLS, WNK2, WNK4, WNT4, WNT6, WSB1, WWTR1, XBP1, XDH, YBX1, YBX3, YES1, YPEL3, YTHDC1, YWHAE, YWHAH, YWHAZ, YY1, ZBED3, ZBTB10, ZBTB20, ZC3H11A, ZC3H12A, ZCCHC7, ZDHHC18, ZFAND5, ZFHX3, ZFP36, ZFP36L1, ZFP36L2, ZFP91, ZFR, ZKSCAN1, ZNF292, ZNHIT6, ZNRF2, ZPR1, ZSCAN26, ZWINT, ZYX

Column: 41467_2022_35043_MOESM8_ESM.xlsx-ACI_TGFBRi_cluster6-gene
Caption: cell expressing G2/M cell cycle phase markers (G2/Mhigh) or progenitor-like cells expressing alveolar markers (Elf**5**)  Supplementary Dataset 5
Genes (921): ACAA2, ACACB, ACLY, ACP6, ACSL1, ACSM3, ACTA1, ACTA2, ACTB, ACTG2, ACTN1, ACVR1, ADAMTS1, ADAMTS9, ADD3, ADGRA3, ADGRG1, ADGRL2, AEBP1, AFAP1, AGPAT3, AGPAT4, AKAP12, AKR1B1, ALCAM, ALDH2, ALDOA, ALDOC, ALPL, ANGPTL4, ANKH, ANKRD11, ANKRD50, ANO3, ANTXR1, ANXA1, ANXA11, ANXA2, ANXA4, AOC3, APH1A, APLP2, APOE, AQP5, AR, AREG, ARF3, ARG2, ARHGAP20, ARHGEF25, ARL13B, ARL6IP5, ARPC1A, ARPC1B, ARRDC4, ASAP1, ATF3, ATF4, ATP1A2, ATP1B3, ATP2A2, ATP2B4, ATP2C2, ATP5F1E, ATP5MG, ATP5PD, ATP6V1B1, ATP6V1B2, ATRN, AXL, AZIN1, B2M, B4GALT5, BACE2, BAG1, BAG3, BAIAP2, BAIAP2L1, BAMBI, BARX2, BAZ2B, BCHE, BGN, BIRC2, BLOC1S6, BRD1, BRMS1, BSPRY, BST2, BTN1A1, C1R, C4B, CABCOCO1, CACNA2D1, CADPS2, CALD1, CALM2, CALML3, CALU, CAMK2N1, CAMK4, CAPG, CAPZB, CARHSP1, CAV1, CAVIN1, CAVIN2, CAVIN3, CCDC107, CCDC50, CCDC88A, CCDC88C, CCN1, CCN2, CCND1, CCND2, CD14, CD164, CD164L2, CD200, CD24, CD320, CD59, CD63, CD82, CDC50B, CDCP1, CDH13, CDH3, CDKN1C, CDR2, CDV3, CEBPB, CFI, CFL1, CGN, CGNL1, CHD1, CHI3L1, CHMP4C, CHST1, CIB2, CIRBP, CITED1, CKB, CLCA1, CLDN3, CLDN4, CLDN7, CLIC1, CLTA, CLU, CMTM5, CMTM8, CNN1, CNPY2, COL12A1, COL14A1, COL17A1, COL18A1, COL2A1, COL4A1, COL4A2, COL4A4, COL5A2, COL6A1, COL6A2, COL7A1, COL9A1, COL9A2, COMT, COTL1, COX5A, COX6A1, COX6C, COX8A, COXFA4, CRABP2, CRB3, CREB3L4, CREB5, CREBBP, CRIM1, CRISPLD2, CRYM, CSF3, CSN1S1, CSN3, CSNK1A1, CSRP1, CTIF, CTNNAL1, CTNND2, CTSA, CTSB, CTSC, CTSH, CXCL1, CXCL14, CXCL2, CXCL3, CYB561, CYP24A1, DAB2, DACT3, DAD1, DAPK1, DBI, DCLK1, DDT, DDX3X, DEK, DGKI, DIPK2A, DKK3, DLK2, DLL1, DMD, DNAJA1, DNAJB1, DOCK8, DPEP1, DPYSL3, DSC3, DSP, DST, DSTN, DUOX1, DUSP1, DUSP14, DUSP6, DUSP7, DUSP8, DZIP1, ECI1, EEF2, EFNB1, EGFL8, EGFR, EGR2, EHBP1, EHD4, EHF, EID1, EIF1, EIF2S2, EIF3G, EIF4G2, EIF4G3, ELF3, ELF5, ENC1, ENG, ENO1, ENPP3, EPAS1, EPB41L2, EPCAM, EPS15, ERBB3, ESRP1, ETHE1, ETS2, ETV1, ETV5, EVA1C, EZR, F11R, F3, FABP5, FADS1, FAM13C, FAM177A1, FAM20C, FAM241B, FAM32A, FASN, FAT1, FBLIM1, FBN1, FBXL22, FDPS, FERMT1, FERMT2, FEZ1, FGF1, FGFR1, FGFRL1, FHL3, FHOD3, FKBP9, FLNA, FLNB, FLT1, FMOD, FOSB, FOXN3, FOXP1, FRK, FRMD6, FRMD8, FRYL, FST, FSTL1, FTH1, FXYD5, FZD1, GADD45A, GAPDH, GAS1, GAS6, GASK1B, GATD3, GDF15, GEM, GFRA3, GFUS, GGTA1, GJA1, GJB2, GLS, GLUL, GM2A, GNAI2, GNB2, GNG13, GOLIM4, GOLM2, GPC4, GPCPD1, GPM6B, GPNMB, GPRC5B, GPSM2, GPX8, GSTA4, GSTP1, H3-3B, HACD1, HAS2, HBEGF, HDGFL3, HEPACAM2, HES1, HEXIM1, HGF, HIF1A, HINT2, HIVEP3, HK1, HMGCR, HMGN2, HMOX1, HNRNPA1, HNRNPA2B1, HNRNPD, HNRNPH1, HNRNPU, HOOK1, HOPX, HSDL2, HSP90AB1, HSPA1B, HSPA2, HSPA5, HSPA8, HSPB1, HSPH1, HTRA1, ICA1, ICAM1, ID2, ID4, IDH1, IER3, IER5, IFITM2, IFITM3, IFRD1, IGBP1, IGFBP2, IGFBP7, IL17B, IL33, IL6R, IMPDH2, INHBB, INSIG1, IQGAP1, IQGAP2, IRAG1, IRF1, IRF6, IRS2, IRX4, ISG20, ITGA1, ITGA6, ITGB1, ITGB6, ITM2B, ITPKC, ITPR1, ITPR2, JAG2, JAM2, JAM3, JMJD1C, JMY, JUN, JUNB, JUND, JUP, KANK1, KCNQ5, KIF13A, KIF5B, KIRREL1, KIT, KITLG, KLF6, KLHL29, KMT2E, KRT14, KRT15, KRT17, KRT18, KRT19, KRT23, KRT5, KRT7, KRT8, LALBA, LAMA1, LAMB1, LAMB3, LAMC1, LAMC2, LAPTM4A, LBP, LDHA, LEFTY1, LGALS3, LGALS7, LGMN, LHFPL6, LIF, LIFR, LIMA1, LIX1L, LMNA, LMO1, LMO4, LMO7, LMOD1, LPAR1, LPIN2, LPL, LRBA, LRP1, LRP6, LRRC8C, LRRC8D, LSR, LTBP4, LUZP1, MAN1A1, MAN2A1, MANF, MAP1LC3A, MAP4K3, MAPKAPK3, MARCKS, MATN2, MATR3, MBNL2, MCTP2, MDK, MDM2, ME1, MEF2C, MERTK, MFGE8, MGLL, MGP, MGST1, MGST3, MIEN1, MIER1, MLPH, MME, MMP2, MPRIP, MPZL2, MRFAP1, MSMO1, MSN, MSRB3, MT-CO1, MT2A, MTHFD2, MUC15, MUSTN1, MYB, MYC, MYH11, MYL6, MYL9, MYLK, MYO5B, MYO5C, MYO6, MYOF, N4BP1, NASP, NAXD, NDFIP1, NDRG1, NDUFB8, NDUFB9, NECTIN1, NECTIN2, NEDD4, NEDD9, NEXMIF, NEXN, NFAT5, NFE2L2, NFIA, NFKBIA, NFYB, NHERF1, NIBAN1, NID1, NNAT, NPC2, NPDC1, NRG1, NRG2, NRP1, NRP2, NT5E, NTN1, NTRK3, NUCB2, NUCKS1, OAT, OAZ1, OCLN, OGFRL1, OLAH, OSMR, OVOL1, P2RX4, P4HB, PALM2AKAP2, PANX1, PAQR6, PARD6B, PARD6G, PAWR, PBX3, PBXIP1, PCDH7, PCDHGC3, PCLO, PCNA, PCP4, PDCD4, PDE4B, PDGFA, PDGFC, PDIA3, PDK4, PDLIM3, PDLIM4, PDLIM7, PDPN, PDZD2, PDZK1IP1, PEBP1, PEG3, PELO, PERP, PFKP, PFN1, PGAM1, PGF, PHACTR2, PHB1, PHLDA3, PIK3R1, PKIB, PLA2G12A, PLA2R1, PLAAT3, PLAC8, PLAT, PLCE1, PLEKHA4, PLEKHF1, PLET1, PLIN2, PLK2, PLK3, PLOD1, PLPP1, PLPP2, PLPP3, PLSCR1, PLTP, PLXDC2, PLXNB2, PMEPA1, PMVK, PNRC1, PODXL, POGLUT1, POPDC2, POSTN, PPFIBP1, PPIA, PPIF, PPIL4, PPL, PPM1L, PPP1CA, PPP1R12A, PPP1R12C, PPP1R14A, PPP1R14B, PRAG1, PRDX4, PREX2, PRKCA, PRLR, PRNP, PROCR, PROS1, PRR27, PRR7, PRSS22, PRSS23, PRSS8, PSAP, PSAT1, PSMB9, PTGDS, PTGES, PTGES3, PTMS, PTN, PTPN13, PTPRF, PTPRZ1, PURB, PXDC1, QSOX1, RAB11FIP1, RAB17, RAB20, RAB25, RAB27A, RAB3D, RAB5IF, RAI14, RAN, RASA1, RASD1, RASEF, RASL10A, RASL11A, RB1, RBP1, RBPMS, RCAN1, RCN3, REEP5, RELL1, RELN, RERE, RFLNB, RHEB, RHOJ, RHOV, RHPN2, RIPK1, RNASET2, RND1, RND3, RNF10, ROBO2, ROCK1, ROR2, RPH3AL, RPL10, RPL14, RPL17, RPL18, RPL18A, RPL19, RPL22L1, RPL23, RPL23A, RPL24, RPL36, RPL4, RPL41, RPL5, RPL6, RPL7, RPLP0, RPLP1, RPS18, RPS20, RPS3, RPS3A, RPS5, RPSA, RRAGA, RRAS, RRBP1, RSBN1, RSU1, RTN4, RUNX1, S100A16, S100A6, S100B, SAMD4A, SASH1, SCARA3, SCARA5, SCARB1, SCG5, SCGB2A1, SCNN1B, SDF2, SEMA3C, SEMA5A, SEMA6D, SERPINB9, SERPINE1, SERPINE2, SERPINH1, SERTAD1, SESN2, SFR1, SFRP1, SFRP2, SGK1, SH3BGRL3, SH3GLB1, SHANK2, SHROOM3, SLC14A1, SLC1A1, SLC20A1, SLC25A4, SLC2A1, SLC2A4, SLC30A4, SLC34A2, SLC38A2, SLC3A2, SLC41A1, SLC43A2, SLC44A1, SLC45A3, SLC50A1, SLC6A14, SLC7A11, SLC7A3, SLC7A5, SMAD7, SMAGP, SMAP1, SMARCA1, SMARCA2, SMARCD2, SMARCE1, SMIM22, SMIM3, SMTN, SNAI2, SNORC, SOBP, SOCS1, SOCS3, SOCS5, SON, SORBS1, SORT1, SPARC, SPEG, SPHK1, SPINT1, SPINT2, SPRED1, SPRY1, SRC, SREBF1, SRGN, SRPX, SSB, SSR4, ST14, ST6GALNAC2, STARD10, STON2, STRN3, STX16, SVIL, SYNM, SYNPO2, TACC1, TAF10, TAGLN, TALDO1, TAOK3, TAS1R2, TAX1BP1, TC2N, TENM2, TES, TF, TFAP2C, TFRC, TGFB1I1, TGFB3, TGFBR3, TGM2, THBS1, THRSP, TIAM1, TIMM13, TIMP1, TIMP2, TIMP3, TIMP4, TINAGL1, TIPARP, TLL1, TLN1, TM4SF1, TMCC3, TMED10, TMED3, TMED9, TMEM150C, TMEM179B, TMEM200C, TMEM38B, TMEM47, TMEM59, TMOD3, TMPRSS2, TMSB10, TMSB4X, TNFRSF11B, TNFRSF21, TNFSF10, TNS1, TNS3, TOMM20, TOP1, TOR2A, TP63, TPM1, TPM2, TPR, TRIB3, TRIL, TRIM2, TRIOBP, TRPS1, TSHZ2, TSPAN1, TSPAN2, TSPAN3, TSPAN7, TTC28, TUBA1A, TUBB2A, TUBB6, TXNIP, TXNRD1, U2AF1, UBASH3B, UBE2S, UGT1A1, ULK1, UNC5B, UPK1B, USP54, USP6NL, VAV3, VCAN, VCL, VIM, VPS13C, VPS37B, VSIR, VTCN1, VWA1, WEE1, WFDC2, WIPF1, WLS, WNT4, WNT6, XBP1, XDH, YBX1, YWHAE, ZBTB20, ZC3H12A, ZFAND2A, ZFP36, ZFP36L2, ZFP91
